Paper: PMC8898770
Gene lists read by software from the paper's tables and supplementary files (Rummagene). Names were converted to human gene symbols, whatever the organism studied; row order is not kept.

Column: OMCL2022-9039732.nxml--Characteristic
Caption: between the high and low MTB score groups (Pearson's Chi-squared test; Fisher's exact test; **Table 3**)  Connection between MTB scores and somatic variantsVHLPBRM1TTNSETD2BAP1MTORMUC16KDM5CHMCN1DNAH9
Genes (10): PBRM1, BAP1, VHL, KDM5C, HMCN1, MTOR, MUC16, TTN, DNAH9, SETD2
